Paper: PMC4142764
Source: Rummagene, which extracts columns of genes from supplementary tables. Genes are given as human symbols even where the study used another organism, and not in the table's order.

Column: v1.xml-Table_1-Kinase
Genes (5): PRRT2, LYN, AKT1, BTK, SYK
